Paper: PMC8410572
Gene lists read by software from the paper's tables and supplementary files (Rummagene). Names were converted to human gene symbols, whatever the organism studied; row order is not kept.

Column: TCA-12-2324.nxml--Cell_type
Caption: immune cells. After adjusting for tumor purity, the BCCIP expression was remarkably linked to **4**  Correlations between BCCIP and genes markers of B cell, macrophage and DC in GEPIARB cellMS4A1MMECR1ENPP1CD22CR2CD38MacrophageMRC1ITGAMSIGLEC1M1ROS1CD80M2CD163TAMIRF3CD86DCCD1ACD83THBD
Genes (20): CD1A, CD86, ENPP1, THBD, CD22, ROS1, CD80, IRF3, CD38, DCX, CR2, SIGLEC1, CD83, CR1, CD163, ITGAM, MME, MS4A1, STIM1, MRC1
